Gene lists read by software from the paper's tables and supplementary files (Rummagene). Names were converted to human gene symbols, whatever the organism studied; row order is not kept.

Genes (160): ABL1, AKT1, AKT2, ALK, AMER1, APC, AR, ARID1A, ARID2, ASXL1, ATM, ATRX, BAP1, BCL6, BCOR, BRAF, BRCA1, BRCA2, BRIP1, BTK, BUB1B, CARD11, CBL, CBLB, CD79A, CD79B, CDC73, CDH1, CDK12, CDK4, CDKN2A, CHEK2, CIC, CREBBP, CRLF2, CSF1R, CTNNB1, CYLD, DAXX, DDB2, DDR2, DICER1, DNMT3A, ECT2L, EGFR, EP300, EPCAM, ERBB2, ERBB3, ERBB4, ERCC5, ESR1, EZH2, FANCA, FANCD2, FANCE, FAS, FBXO11, FBXW7, FGFR2, FGFR3, FH, FLCN, FLT3, FUBP1, GATA1, GATA2, GATA3, GNA11, GNAQ, GNAS, GPC3, GRIN2A, H3-3A, H3C2, HNF1A, HRAS, HSPH1, IDH1, IDH2, IKZF1, IL6ST, IL7R, JAK1, JAK2, JAK3, KDM6A, KDR, KIT, KLF6, KMT2D, KRAS, MAP2K1, MAP2K2, MAP2K4, MAP3K1, MAP4K3, MDM2, MED12, MEN1, MET, MLH1, MSH2, MSH6, MTOR, MUTYH, MYC, MYD88, NF1, NF2, NFE2L2, NFKBIA, NOTCH1, NOTCH2, NPM1, NRAS, PALB2, PAX5, PBRM1, PDGFRA, PHF6, PIK3CA, PIK3R1, PMS2, PPP2R1A, PRDM1, PRKAR1A, PTCH1, PTEN, PTPN11, RAC1, RB1, RET, ROS1, SDHB, SETD2, SF3B1, SLC7A8, SMAD4, SMARCA4, SMARCB1, SMO, SPOP, SRC, STK11, SUFU, TENT5C, TERT, TNFAIP3, TNFRSF14, TP53, TSC1, TSC2, TSHR, U2AF1, VHL, WT1, XPC, ZNF2, ZRSR2
Column: CAM4-9-7407-s001.xlsx-Sheet1-Unnamed_2
Caption: in HGSC, which was concordant with The Cancer Genome Atlas (TCGA) data 9 (Figure **S1**)  Fig S1  Click here for additional data file

Genes (19): ARID2, BRCA1, CD79A, CIC, DDR2, ERBB3, FANCE, FLT3, GPC3, IDH2, KDR, MAP3K1, MSH6, NFKBIA, PDGFRA, PTCH1, SETD2, SRC, TSC2
Column: CAM4-9-7407-s003.docx-0-ABL1
Caption: over 3.1. Subsequently, we performed targeted amplicon exome sequencing for 160 cancer‐related genes (Table **S1**)  Table S1  Click here for additional data file

Genes (19): ASXL1, BRCA2, CD79B, CREBBP, DICER1, ERBB4, FAS, FUBP1, GRIN2A, IKZF1, KIT, MAP4K3, MTOR, NOTCH1, PHF6, PTEN, SF3B1, STK11, TSHR
Column: CAM4-9-7407-s003.docx-0-AKT1
Caption: over 3.1. Subsequently, we performed targeted amplicon exome sequencing for 160 cancer‐related genes (Table **S1**)  Table S1  Click here for additional data file

Genes (19): ATM, BRIP1, CDC73, CRLF2, DNMT3A, ERCC5, FBXO11, GATA1, H3-3A, IL6ST, KLF6, MDM2, MUTYH, NOTCH2, PIK3CA, PTPN11, SLC7A8, SUFU, U2AF1
Column: CAM4-9-7407-s003.docx-0-AKT2
Caption: over 3.1. Subsequently, we performed targeted amplicon exome sequencing for 160 cancer‐related genes (Table **S1**)  Table S1  Click here for additional data file

Genes (19): ATRX, BTK, CDH1, CSF1R, ECT2L, ESR1, FBXW7, GATA2, H3C2, IL7R, KMT2D, MED12, MYC, NPM1, PIK3R1, RAC1, SMAD4, TERT, VHL
Column: CAM4-9-7407-s003.docx-0-ALK
Caption: over 3.1. Subsequently, we performed targeted amplicon exome sequencing for 160 cancer‐related genes (Table **S1**)  Table S1  Click here for additional data file

Genes (19): BAP1, BUB1B, CDK12, CTNNB1, EGFR, EZH2, FGFR2, GATA3, HNF1A, JAK1, KRAS, MEN1, MYD88, NRAS, PMS2, RB1, SMARCA4, TNFAIP3, WT1
Column: CAM4-9-7407-s003.docx-0-AMER1
Caption: over 3.1. Subsequently, we performed targeted amplicon exome sequencing for 160 cancer‐related genes (Table **S1**)  Table S1  Click here for additional data file

Genes (19): BCL6, CARD11, CDK4, CYLD, EP300, FGFR3, GNA11, HRAS, JAK2, MAP2K1, MET, NF1, PALB2, PPP2R1A, RET, SMARCB1, TENT5C, TNFRSF14, XPC
Column: CAM4-9-7407-s003.docx-0-APC
Caption: over 3.1. Subsequently, we performed targeted amplicon exome sequencing for 160 cancer‐related genes (Table **S1**)  Table S1  Click here for additional data file

Genes (19): BCOR, CBL, CDKN2A, DAXX, EPCAM, FANCA, FH, GNAQ, HSPH1, JAK3, MAP2K2, MLH1, NF2, PAX5, PRDM1, ROS1, SMO, TP53, ZNF2
Column: CAM4-9-7407-s003.docx-0-AR
Caption: over 3.1. Subsequently, we performed targeted amplicon exome sequencing for 160 cancer‐related genes (Table **S1**)  Table S1  Click here for additional data file

Genes (19): BRAF, CBLB, CHEK2, DDB2, ERBB2, FANCD2, FLCN, GNAS, IDH1, KDM6A, MAP2K4, MSH2, NFE2L2, PBRM1, PRKAR1A, SDHB, SPOP, TSC1, ZRSR2
Column: CAM4-9-7407-s003.docx-0-ARID1A
Caption: over 3.1. Subsequently, we performed targeted amplicon exome sequencing for 160 cancer‐related genes (Table **S1**)  Table S1  Click here for additional data file

Paper: PMC7571820
